Gene lists read by software from the paper's tables and supplementary files (Rummagene). Names were converted to human gene symbols, whatever the organism studied; row order is not kept.

Genes (8): C5, C12orf57, C4A, C9, C7, C3, C2, C6
Column: ao4c08913_si_002.pdf-1-Unnamed_1; ao4c08913_si_002.pdf-2-Atom_4

Genes (6): C6, C5, C12orf57, C4A, C7, C3
Column: ao4c08913_si_002.pdf-2-Atom_3

Paper: PMC11740620
